Gene lists read by software from the paper's tables and supplementary files (Rummagene). Names were converted to human gene symbols, whatever the organism studied; row order is not kept.

Genes (11): BMAL1 CTTNBP2 DRD2 ELAVL2 MBD5 MYO1H NR4A2 PHF2 SIM1 SIPA1L1 ZDHHC5
Column: 41386_2021_Article_1044.nxml--Nearest_gene
Caption: Our sociability measure had a SNP-based heritability of 0.06 (se = 0.00**1**)  The location, the significance value, and the nearest gene for the 19 lead-SNPs of the 18 genomic loci that pass the threshold for genome-wide significance (p < 5e−8) in the GWAS of the sociability score in the UK Biobank sampleAC007682.1MBD5NR4A2RP11-359D24.1CTD-2335O3.3RP11-120B7.1RP11-456H18.1SIM1CTTNBP2ELAVL2PHF2TUBB4BP6ARNTLZDHHC5DRD2MYO1HSIPA1L1RP11-389J22.3

Genes (69): ACVR2A ADTRP ANKRD7 APLNR ASCC3 BCO2 BMAL1 BTBD18 CFTR CLP1 CNOT12 CNTF CTNND1 CTTNBP2 DRD2 DTX4 EDN1 ELAVL2 FAM111A FAM222A FAR1 FBXL17 GBE1 GLYATL1 GLYATL2 GRIK2 HIVEP1 ISL1 KCTD10 LPXN LSM8 MAN2A1 MBD5 MED19 MMAB MVK MYO1H NINJ1 NRXN1 OR5AK2 OR5B17 ORC4 P2RX3 PARVA PATL1 PHACTR1 PHF2 PLET1 PRDM13 PTH SELENOH SERPING1 SIM1 SIPA1L1 SLC43A1 SLC71A2 SMIM13 SMTNL1 SSRP1 TIMM10 TMPRSS5 TMX2 TTC12 UBE3B YPEL4 ZBTB16 ZDHHC5 ZFP91 ZNF484
Column: 41386_2021_1044_MOESM3_ESM.xlsx-Detailed_gene_mapping_results-ensg
Caption: 76 genes likely implicated in sociability genetics. Positional gene-mapping provided support for 31 genes (40.**8**)  Supplementary Table 8

Genes (69): ACVR2A ADTRP ANKRD7 APLNR ASCC3 BCO2 BMAL1 BTBD18 CFTR CLP1 CNOT12 CNTF CTNND1 CTTNBP2 DRD2 DTX4 EDN1 ELAVL2 FAM111A FAM222A FAR1 FBXL17 GBE1 GLYATL1 GLYATL2 GRIK2 HIVEP1 ISL1 KCTD10 LPXN MAN2A1 MBD5 MED19 MMAB MVK MYO1H NAA38 NINJ1 NRXN1 OR5AK2 OR5B17 ORC4 P2RX3 PARVA PATL1 PHACTR1 PHF2 PLET1 PRDM13 PTH SELENOH SERPING1 SIM1 SIPA1L1 SLC43A1 SLC71A2 SMIM13 SMTNL1 SSRP1 TIMM10 TMPRSS5 TMX2 TTC12 UBE3B YPEL4 ZBTB16 ZDHHC5 ZFP91 ZNF484
Column: 41386_2021_1044_MOESM3_ESM.xlsx-Detailed_gene_mapping_results-symbol; 41386_2021_1044_MOESM3_ESM.xlsx-Detailed_gene_mapping_results-HUGO
Caption: 76 genes likely implicated in sociability genetics. Positional gene-mapping provided support for 31 genes (40.**8**)  Supplementary Table 8

Paper: PMC8280100
